Paper: PMC5952071
Gene lists read by software from the paper's tables and supplementary files (Rummagene). Names were converted to human gene symbols, whatever the organism studied; row order is not kept.

Column: etm-15-06-4615.nxml--Gene
Caption: normalized to β-actin expression using the equation 2−∆ΔCq (18). Primer sequences are listed in **Table I**  Primers used for reverse transcription-quantitative polymerase chain reactionMCP1IL-6TNFαCXCR1CXCR2CXCR4SCFc-KitCD29β-actin
Genes (7): CCL2, CXCR1, CXCR2, CXCR4, IL6, ITGB1, KITLG
